Gene lists read by software from the paper's tables and supplementary files (Rummagene). Names were converted to human gene symbols, whatever the organism studied; row order is not kept.

Genes (204): HSPA5, ANPEP, FAM20A, HSPA1A, SERPINF1, HSPA2, HEXA, KRT10, DSP, KRT8, GP2, APOA2, UGGT1, CD74, C5, SERPINI1, CLDN4, SMG1, KRT24, LYZ, ARAP3, VASN, ACTA2, APOC3, SLC6A14, GSTM3, PLOD1, AMY1C, APOM, FGA, ITM2B, CDC42, BTN1A1, JCHAIN, SOD1, KRT75, PPT1, PRDX5, PXDN, CHRNA6, XDH, APOA1, GNG12, AKR1A1, GFAP, AADAC, TMPRSS4, IGFBP5, LAMB1, GANAB, EIF4A1, EPCAM, ADAM10, FABP3, KRT1, KRT77, CD36, SERPINA6, LGMN, TXLNG, NUCB2, TGFBR3, CFD, KRT2, PALB2, DDR1, ARF3, KRT80, GPX3, DAG1, ST3GAL1, ACTG1, CP, PLA2G7, GLG1, BGN, PRSS22, RPS27A, HSPA6, MYO18B, KRT19, THBS2, ARHGDIA, LPO, RBP4, SERPINF2, CTSD, PIGR, H2AC7, PLA2G1B, APOH, C3, ERP29, NAGA, ARF4, CFI, AGA, FAM3C, CLU, CD82, GSN, CPD, KRT4, EIF6, FGG, APOB, HINT1, PDIA3, SH3PXD2A, GAPDH, SFN, LAMC1, HYOU1, PPIA, C9, LIPG, MDH1, CTSB, ATP6AP2, LALBA, SCN2A, PREPL, PDGFA, ACTG2, DNAJB11, RBP1, GPS1, HPX, HSP90AB1, PRDX6, KRT78, ST14, TAP1, LCN2, AMY1A, ST8SIA2, GPI, PTPRF, PTEN, PLIN2, LPL, C2, P4HB, ITIH4, KRT26, SERPINC1, CTSA, CHI3L1, SERPIND1, HSP90B1, PLOD2, ATRN, YWHAE, TNFRSF11B, DNAJC3, KRT84, TINAGL1, QSOX1, SYTL2, KRT5, APOD, HEXB, FN1, ZNF628, KRT79, NID1, CTSH, ACTC1, DAPK1, ADGRG6, ITIH1, PPIB, GOSR2, COL1A1, AMBP, IGFBPL1, F2, SDF4, IDH1, GNPTG, DNASE2, KRT12, BLZF1, GM2A, CHL1, DNAH10, SLC36A2, H4C6, GLA, CDH1, PLOD3, EEF1A2, ITIH2, DNAH5, CD55, ITIH3, FKBP2, VTN, CNTN3, AHSG, DNAH1, FBLN1, HEPHL1, ERP44
Column: mmc1.xlsx-Day_20-Associated_Gene_Name
Caption: list of these overlapping and uniquely reported proteins were presented in the Supplementary data (**Table S1**)  Supplementary Table S1Table detailing the list of proteins significantly identified from LC-MS/MS analysis and the list of proteins reported in pie chart

Genes (213): KRT78, AMY2A, EIF5A, APOD, ANPEP, TPSB2, KRT75, ARL1, REG1B, GPX3, APOA1, KRT4, EEF2, COL1A1, ST6GAL1, PEBP4, KRT10, HSPA2, SFN, PIGR, C3, ITIH4, RBP1, GSN, RBP4, PRDX6, GP2, LDHB, GM2A, GDA, FAM3D, C6, ALDOA, ACTA2, PDIA3, FABP3, ACTG2, TF, C2, KRT1, PSMA2, F2, PLOD1, GAPDH, ASS1, HINT1, C4A, PARK7, HYOU1, KRT80, P4HB, APOA2, PRDX5, YKT6, EEF1A2, KRT19, BTN1A1, HSP90AB1, VTN, CDC42, ARF4, DDT, CRISP2, LIPG, PRDX1, FOLR1, FAM3C, CD36, ACTC1, HSPA5, RPS27A, CLSTN1, ACP1, SERPINC1, PLA2G7, SERPINA3, FGG, APOH, ITLN2, SERPINA1, APOM, B2M, PEBP1, ALDH3B1, CHL1, FASN, LPO, ENO2, KRT77, CFI, KRT79, TINAGL1, ESD, IDH1, PDGFA, RAB12, GFAP, QSOX1, DNASE2, KRT2, HSP90B1, GPI, ITIH2, OGN, ACTN4, CTSA, HSPA1A, AKR1A1, BGN, CTSB, ITM2B, GLG1, ENO3, ITIH1, CPD, JCHAIN, ANGPTL4, NAA15, AADAC, AGA, HSPA6, SERPIND1, ADIPOQ, PRSS22, CP, TPT1, FKBP2, CD81, ITIH3, PPIB, ACTG1, APOC3, CD55, FAM20A, DAG1, LTF, CBR1, SERPINF2, NUCB2, C9, TCN1, ABHD14B, LPL, GALE, TRIM23, RHOA, FBLN1, ENO1, MMP7, RHOB, KRT84, MDH1, ARHGDIA, RAC1, FBP1, GSTT2, BLZF1, PLOD3, PLIN2, CLU, APRT, F12, XDH, LYZ, C5, ALB, CES2, PTEN, APOB, IGFBPL1, CFH, SERPINE2, VAT1, CTSV, FGA, HPX, GSTT2B, TXLNG, GSTM3, PPIA, LALBA, LCN2, TGFBR3, SAR1A, PLA2G1B, CFD, UGP2, ACAT2, LIPJ, EGFR, PLOD2, AHSG, FN1, ARF3, UBE2N, RHOC, KRT24, AKR1B1, PXDN, SCN2A, YWHAE, LDHA, CNTN3, AMBP, SERPINI1, PRDX2, KRT8, ARF6, CLDN4, PROM1, CFB, TNFRSF11B, SOD1
Column: mmc1.xlsx-Day_60-Associated_Gene_Name

Genes (164): CFD, GSN, GDI2, RAC2, AKR1B1, GM2A, C2, TCN1, JUP, JCHAIN, KRT24, LYZ, PALB2, CHL1, CFI, KRT79, DSP, ALDH3B1, TPR, KRT84, CD81, DAG1, PLIN2, BTN1A1, FGA, CTSB, C9, RAC3, SERPINA3, SDF4, PROM1, KRT2, CP, PTEN, QSOX1, ERP29, APOA1, ITIH2, DNASE2, TINAGL1, PARK7, ACTB, RHOA, GSTT2, KRT1, AHSG, CTSH, CPD, PIGR, HPX, CTSV, ACTG2, ITM2B, FOLR1, F12, CD36, PRDX6, FN1, PPIA, GSTM3, HSPA5, TXLNG, FAM20A, MELTF, PREPL, ST6GAL1, SCN2A, FGG, AMBP, ACTA2, GLG1, GFAP, GGT1, ADAM10, ITIH1, SOD1, SERPINI1, LPL, PEBP4, PDGFA, LALBA, KRT77, FKBP2, NAA15, KRT8, ARF4, FABP3, PRSS22, PLOD1, APOB, FAM3C, SERPIND1, KRT17, GP2, BGN, A2M, ACTG1, ITIH3, GPS1, PDIA3, LCN2, APOC3, F2, KRT75, C3, ARF3, SERPINA1, CDC42, C5, GPI, NUCB2, GLA, RBP4, CLU, B2M, SERPINF2, SERPINC1, TNFRSF11B, ARHGDIA, TFRC, KRT78, CTSD, VTN, ITIH4, WFDC2, PAK2, RHOC, RBP1, CLDN4, AKR1A1, TBCK, MAN2B1, TGFBR3, LTF, APOH, AGA, KRT19, AMY2A, APOA2, ALB, IGFBP5, CD9, XDH, PPIC, PPIB, KRT4, PLOD2, LDHB, HBG2, FAM3D, CNP, SERPINF1, BLZF1, PLA2G1B, CD55, OGN, KRT10, HSPA2, P4HB, PLOD3, TPSB2, HP, C6, LPO
Column: mmc1.xlsx-Day120-Associated_Gene_Name

Genes (188): SYTL2, PLA2G1B, COL1A1, DNAH1, CTSB, H4C6, DSP, RBP4, CTSH, HINT1, SERPINC1, IDH1, GOSR2, HSPA5, CHI3L1, PRSS22, APOA1, PPIA, DDR1, ARF4, PLOD1, GAPDH, UGGT1, ADGRG6, C9, CD74, FAM20A, PIGR, DNASE2, NUCB2, FABP3, PTPRF, FKBP2, VASN, CFI, FBLN1, ARF3, SLC6A14, APOH, FGG, BGN, GM2A, ACTG2, ITIH3, LPO, CTSD, NID1, ST14, ZNF628, THBS2, CP, PPIB, ITIH1, PLOD3, CD55, CD36, GLG1, APOD, LALBA, YWHAE, AMY1C, ITIH4, EEF1A2, TAP1, QSOX1, SOD1, BLZF1, SCN2A, APOM, H2AC7, SFN, CDC42, GNG12, CHL1, RBP1, C2, XDH, TINAGL1, BTN1A1, GSN, FGA, PLIN2, IGFBPL1, ST8SIA2, ITM2B, DNAJB11, SERPINI1, CDH1, GPI, ADAM10, HPX, AADAC, GANAB, ACTA2, C3, NAGA, PXDN, SH3PXD2A, CTSA, HEPHL1, AMY1A, JCHAIN, FAM3C, HSPA2, CLDN4, MDH1, HSP90AB1, SERPINA6, TXLNG, CD82, DNAH5, GPS1, ATRN, GP2, PREPL, LGMN, LPL, EIF6, DNAH10, LAMC1, ATP6AP2, PDGFA, SDF4, IGFBP5, DNAJC3, ARHGDIA, ERP29, APOC3, CHRNA6, TNFRSF11B, MYO18B, PTEN, EPCAM, HEXB, F2, PLA2G7, PRDX5, HSPA6, FN1, RPS27A, GLA, ST3GAL1, SERPINF1, APOA2, LAMB1, PALB2, SLC36A2, CPD, APOB, PDIA3, SERPIND1, P4HB, HSP90B1, HYOU1, HEXA, PLOD2, GPX3, CLU, PPT1, ACTC1, ERP44, AKR1A1, DAG1, SMG1, LCN2, ARAP3, VTN, TGFBR3, EIF4A1, AHSG, PRDX6, ANPEP, DAPK1, HSPA1A, TMPRSS4, ITIH2, LYZ, ACTG1, AMBP, GFAP, GNPTG, C5, CNTN3, GSTM3, CFD, SERPINF2, LIPG, AGA
Column: mmc1.xlsx-list_of_proteins-Day_20

Genes (200): APOH, GDA, FAM3C, BGN, B2M, TCN1, FABP3, PPIB, CTSV, HPX, ASS1, PRDX1, GFAP, AHSG, CNTN3, TRIM23, FBP1, PLOD1, C6, LCN2, APOA1, C4A, FGA, PRDX6, APRT, COL1A1, C2, SERPINC1, TGFBR3, REG1B, ACP1, ENO1, P4HB, SOD1, SERPINA3, ACTN4, QSOX1, FASN, PPIA, CPD, IDH1, RBP4, SCN2A, SERPINI1, ACTG1, FN1, ST6GAL1, CBR1, HINT1, ITM2B, GSTT2, HSPA6, HSP90AB1, VAT1, MMP7, ADIPOQ, ENO3, PRDX5, XDH, ITIH2, ESD, AGA, MDH1, EEF1A2, TINAGL1, GPX3, GP2, AKR1A1, CRISP2, SAR1A, CP, CFB, PEBP4, SERPIND1, PIGR, GSTT2B, FOLR1, LYZ, LIPJ, GALE, PLA2G1B, AKR1B1, APOC3, TNFRSF11B, PXDN, PLIN2, RAB12, ARF6, CFD, HSPA2, HSPA5, LIPG, TXLNG, ENO2, GAPDH, FAM20A, GLG1, C9, APOD, AMBP, TPT1, HSPA1A, PRDX2, F2, ITLN2, RBP1, CLDN4, FKBP2, CDC42, APOM, GSTM3, RPS27A, SFN, ACTA2, GM2A, YKT6, TPSB2, CTSA, CFH, LALBA, JCHAIN, OGN, DDT, ARF4, PEBP1, LPO, VTN, TF, SERPINF2, SERPINE2, ABHD14B, C5, UGP2, ITIH4, IGFBPL1, PSMA2, EEF2, LTF, ALDH3B1, ARF3, PLA2G7, CLU, EIF5A, LDHB, RHOB, CD36, ALDOA, CD55, PROM1, PTEN, ITIH3, CES2, DNASE2, ITIH1, PLOD2, NAA15, GSN, APOA2, AMY2A, ANPEP, FAM3D, UBE2N, RHOA, CLSTN1, ACTC1, RHOC, ALB, SERPINA1, PDGFA, ANGPTL4, BLZF1, CHL1, CFI, AADAC, FGG, PARK7, APOB, RAC1, YWHAE, NUCB2, ACTG2, CD81, ARL1, LDHA, DAG1, PRSS22, ACAT2, C3, PDIA3, FBLN1, HSP90B1, PLOD3, LPL, CTSB, HYOU1, EGFR, ARHGDIA, F12, BTN1A1, GPI
Column: mmc1.xlsx-list_of_proteins-Day_60

Genes (151): TINAGL1, SERPIND1, VTN, MAN2B1, ST6GAL1, GFAP, LPL, CFD, ARF3, ITIH4, ACTG2, ARHGDIA, MELTF, CD36, PLOD2, SERPINC1, CP, ITIH2, PPIB, BGN, RHOC, TFRC, AHSG, SDF4, TNFRSF11B, PLOD3, LTF, FAM3D, C6, CD9, PALB2, RBP4, AKR1A1, NAA15, TPR, SERPINA3, PPIA, PRSS22, PRDX6, GSTM3, PPIC, TPSB2, CLDN4, CTSB, ADAM10, SERPINF2, DNASE2, APOH, FGA, CDC42, FABP3, AMY2A, APOA2, BLZF1, SERPINF1, CHL1, PAK2, CPD, GPI, GLA, TXLNG, B2M, BTN1A1, SOD1, FKBP2, LDHB, A2M, CTSD, FGG, AKR1B1, CD81, FAM20A, C5, ACTG1, SERPINA1, RHOA, GLG1, ITIH1, CLU, PROM1, CTSV, SCN2A, OGN, GP2, TGFBR3, RBP1, NUCB2, HBG2, APOB, WFDC2, PIGR, JUP, C2, APOA1, PTEN, PREPL, ARF4, CNP, HPX, APOC3, AGA, GSTT2, PDGFA, ITM2B, FOLR1, ERP29, RAC2, PLOD1, TCN1, AMBP, F12, HSPA5, CFI, XDH, HSPA2, PDIA3, F2, GDI2, C3, CD55, RAC3, C9, LCN2, PLIN2, IGFBP5, ALDH3B1, GSN, ALB, ACTB, PEBP4, ITIH3, LALBA, PLA2G1B, ACTA2, LYZ, PARK7, DSP, JCHAIN, DAG1, FAM3C, LPO, GGT1, CTSH, QSOX1, GM2A, P4HB, HP, TBCK, FN1, GPS1, SERPINI1
Column: mmc1.xlsx-list_of_proteins-Day_120

Genes (93): CFD, ITIH2, GLG1, FABP3, ACTG1, ITIH3, LCN2, PRDX6, P4HB, CFI, SERPINC1, PLA2G1B, C9, SOD1, HPX, CTSB, HSPA5, QSOX1, APOB, ACTA2, TXLNG, SCN2A, PTEN, BLZF1, NUCB2, TNFRSF11B, APOA2, LYZ, PLIN2, ITIH1, HSPA2, CPD, VTN, LPL, JCHAIN, C2, F2, PLOD1, ARHGDIA, CDC42, GP2, CD55, FGG, AMBP, PDIA3, FGA, GM2A, AKR1A1, SERPINI1, PLOD3, ITM2B, XDH, GPI, FKBP2, PLOD2, PPIA, CLDN4, BGN, CD36, GSN, DAG1, APOA1, FN1, ARF4, CP, GSTM3, CHL1, AHSG, APOC3, ACTG2, BTN1A1, ITIH4, C3, AGA, CLU, LPO, PIGR, ARF3, FAM3C, SERPINF2, C5, PPIB, DNASE2, APOH, SERPIND1, RBP1, PRSS22, TGFBR3, GFAP, PDGFA, FAM20A, LALBA, RBP4
Column: mmc1.xlsx-veen_diagaram-list_of_porteins_expressed_in_all_three_time_points_93

Genes (29): APOM, AADAC, HSP90AB1, YWHAE, FBLN1, RPS27A, ANPEP, HYOU1, SFN, TINAGL1, PXDN, PLA2G7, PRDX5, CTSA, COL1A1, LIPG, GAPDH, HSPA1A, ACTC1, HSPA6, GPX3, IDH1, EEF1A2, APOD, CNTN3, HINT1, MDH1, IGFBPL1, HSP90B1
Column: mmc1.xlsx-veen_diagaram-expressed_amoung_only_day_20_and_day_60_milk_samples

Genes (27): PROM1, CTSV, FAM3D, TCN1, ST6GAL1, OGN, TPSB2, LDHB, B2M, F12, RHOA, LTF, ALDH3B1, C6, PEBP4, FOLR1, SERPINA1, NAA15, CD81, RHOC, PARK7, TINAGL1, AMY2A, ALB, GSTT2, AKR1B1, SERPINA3
Column: mmc1.xlsx-veen_diagaram-expressed_amoung_only_day_60_and_day_120_milk_samples

Genes (13): CTSD, GPS1, DSP, ADAM10, PREPL, GLA, ERP29, CTSH, SERPINF1, TINAGL1, PALB2, IGFBP5, SDF4
Column: mmc1.xlsx-veen_diagaram-expressed_amoung_only_day_20_and_day_120_milk_samples

Paper: PMC5161226
